Paper: PMC3899286
Source: Rummagene, which extracts columns of genes from supplementary tables. Genes are given as human symbols even where the study used another organism, and not in the table's order.

Column: pone.0086756.pdf-2-Unnamed_6
Genes (5): SDHC RET VHL SDHB EPAS1
